Source: Rummagene, which extracts columns of genes from supplementary tables. Genes are given as human symbols even where the study used another organism, and not in the table's order.

Genes (1944): PROM2, CST1, MAD2L1, F2RL2, DIMT1, IMPA1, TRIM31, CFD, IFITM1, PTPN21, UHRF1, LTBP2, HOXA13, PLEKHG6, C19orf33, EPHX4, ADIRF, MBNL1, ACAP2, FBXO32, RFC3, PDLIM5, GART, TSPAN5, ARHGEF18, RRS1, APOL6, CD44, ITPRIP, TNFAIP6, GDPD3, SAP30, GPR15LG, ST6GALNAC1, COL6A1, AIRIM, PARPBP, FANCI, NEK2, ARHGAP44, TEX30, APOBEC3B, GPD1L, HINT3, IL6, LEAP2, IGK, LAMB1, MARCHF3, GCNT3, EBF1, CYCS, PRMT1, KIAA0513, SAPCD2, RGCC, MRGBP, ZNF275, RNF186, HBA2, FRMD3, PUS7, GBA2, CD163L1, JPH1, DKK3, GNPTAB, AKAP9, SLC7A1, SMYD2, CDK1, ARPIN, SLC25A15, CCDC68, NECTIN3, SQOR, VAMP8, AOC1, FMO4, COL4A1, C2CD4A, SCD, SH3RF1, MAX, CENPF, FAM110C, SLC51B, SYNM, CAVIN3, STX3, DOK4, PARM1, CD24, MAGI3, CD177, CCNF, TMEM87B, PRELID2, SORD, ZNRF2, CCNO, ANTXR1, FGD4, AHCYL2, PHGDH, MYH10, MACIR, SLC16A5, TTC17, BLM, CLDN3, SLC26A3, THY1, TP53INP1, KRAS, NCAPG2, TAF1A, RGS5, NHP2, MDC1, RAD51AP1, ANO6, LOXL1, IGFBP6, SLC67A1, MAN2A1, CXCL1, ACSM3, ASPM, DCN, CGRRF1, SMPD1, GNG4, CD164, ACER3, MELK, HMGCS2, GAB1, HOXB13, IL2RG, SLC12A2, LAS1L, FIGNL1, NNMT, VARS1, NR3C1, SLC3A1, MYBL2, CSE1L, NOP56, ITGA2, DRAM1, CAMK1D, KIF16B, GALNT5, KIAA0232, FAM43A, S100A2, XDH, GRAMD1A, ZHX1, ZC3H12C, EIF5A2, APC, MELTF, KDELR3, TMPRSS3, FARP1, CDKN2B, PITPNM3, PLCD3, SULT1B1, GALNT6, MGLL, CEP70, WDR35, ZFTA, MARVELD3, PRPS2, SECTM1, OSBPL1A, GTSE1, EDIL3, ARHGAP42, ADAM28, PCSK6, MYEOV, NUDCD1, MYC, IFIT1, PIGZ, DARS1, PPIL1, RAVER2, SHCBP1, ECM1, WDR4, PPP1R14C, PHYKPL, SMPDL3B, TEF, DENND5B, CKAP5, TRAF5, LRRFIP2, EPS8L2, KCNN4, EEF1E1, RDH13, ACSS2, CXADR, PYROXD1, SGK2, CKB, TSEN15, PADI2, NDE1, ADAMDEC1, CCT3, SALL4, COL15A1, PLAU, SPOCK1, NR3C2, SSPN, SYTL2, DSCC1, OASL, TMCC3, CENPN, BPNT1, CDCA8, ZC3HAV1L, MIF, RNF144A, PALS1, RFK, PLCD1, VPS4B, HSD11B2, COL8A1, TRIP6, SLC7A5, FAP, THBS2, CTPS1, ATP2B1, IPO5, VILL, EPHX2, ACADVL, METRNL, FCGRT, COBL, DBF4, CORO2A, CES3, PLAAT4, MZT1, NUP160, GSDMB, NAT10, SLC16A4, KCNE3, DTL, ANK3, MARCHF8, SCARB2, LMNB2, SLC49A4, ABCB1, DHCR7, AURKA, GLS2, SGPP2, ERCC6L, DEFB1, TNFRSF11B, CMTM7, CYP39A1, FGL2, RAD54B, CHEK1, MCM7, STON2, KICS2, FMNL2, AEBP1, PSPH, FOXO1, XPO1, BAD, ZDHHC2, UGT2B28, SNX30, FBXO5, EBPL, SLC9A1, CDC20, TLCD2, BCAS1, UBE2C, EXOSC8, ENC1, SCAPER, WDR1, SLC2A13, TMOD3, SUCLG2, ITPRID2, EGFL6, GDPD5, ADCY3, MARCKS, MSH6, SECISBP2L, CPT1A, PFAS, UGDH, CCNB2, SFRP4, MLX, HACD2, GDPD2, MARS1, DTD1, NUDT16, NQO2, BMAL2, TST, ANOS1, MSX1, CPNE1, ATP11A, RHOF, STRADB, IFNGR1, GIPC2, CDH3, GNE, MT1H, TTC22, CHI3L1, ACTR3B, RPS6KA6, HPSE, PLOD2, CCNE1, PAQR5, OCLN, CD81, PACC1, TUBB, BGN, TWNK, ROBO1, CA9, PTP4A3, BKGD, AGR3, GPT, TKT, FRYL, PPP1R36, LITAF, TTC38, PDGFRB, TOP2A, BBIP1, TREM1, DNAJB14, AURKB, CALU, PLSCR4, NEURL1B, UBE2T, CDHR2, LRRC15, COL12A1, EPB41L4B, PSRC1, AGT, MFSD12, MRPS23, IER5L, TMC4, RPL7L1, PPARGC1B, POLD2, FGGY, MTFR2, CENPW, MPEG1, WDR3, SPIN4, GK, IL10RB, NTMT1, CNST, TRIM36, STYK1, SLC25A32, NFE2L3, INHBA, AKAP19, MYZAP, CDKN1A, SOX4, GINS3, TGFA, GGT6, APOBR, FAR2, MCM8, NIT2, TMEM9, NOTCH3, KIF26B, AJUBA, ZNF367, E2F5, SAMD9L, SHROOM3, ERP27, CLTB, PUS1, CDA, NKD2, SCIN, SMC2, SH3BGRL2, RIPK2, HYCC2, ADAMTS2, EPB41L4A, PLAAT2, CLDN2, GALM, PPP2R3A, PDE5A, LIF, IGFBP2, FAM107A, ZNRF3, CMSS1, POLE2, B4GALNT3, MMP12, PKIB, B3GALT4, RPL37A, AMN, SYNPO2, MACC1, DKC1, CCDC86, PRDX4, KNL1, LAPTM4B, PAFAH2, VAV3, PPAT, MSI2, CKS1B, LCN2, SIAE, TOP1MT, ANKRD40CL, DUSP4, ZNF655, PCDH17, CDHR5, CEACAM7, ELOVL5, CAD, CTSK, CENPA, MT1E, MEST, MAVS, HSP90AB1, PXDN, MAGOHB, IL1RN, TMED5, ABHD17B, ATP6V0D1, CDC25A, DEPDC1B, SNRPE, LRRC75A, PTN, PRSS8, HOMER1, ARHGEF37, TMEM54, PRKAR2B, SLC39A10, CDKN3, WDR72, GON7, MRE11, NHEJ1, IFITM2, CNKSR3, NHSL1, FAM3B, DDX55, CHP2, MMP3, ZBTB7C, CCSAP, ZCCHC10, DEFA6, PPARGC1A, ESPL1, AMIGO2, TRPM4, CSGALNACT2, ENPP3, KYNU, KIF20A, TMEM171, TCFL5, FAM107B, TMEM140, TEX10, NHERF1, SLC44A4, ATP1B3, ZSWIM6, OSBPL11, ZNF593, PRR15, PTPRR, OSBPL3, PCLAF, LEPR, UGGT2, KIF11, ACKR1, BIRC5, KRCC1, RRAS2, MT1G, IQGAP2, NUFIP1, SRI, NUDT12, WFS1, CDC42SE2, ADH1C, MYORG, RSPH3, HES6, UTP18, BCL10, ANLN, FN1, DHRS11, BMP7, EPHB3, GPT2, NUDT1, WNT5A, ZYX, SERINC2, KRT23, EZR, TCF3, SPC25, EMP1, TNC, NEDD9, SOWAHC, GALNT7, SPARC, SNX5, ARRDC4, WASL, CMPK2, EHF, SSBP1, EPAS1, GSTM4, SPECC1L, PROCR, SCD5, ACAT1, CASP7, ALDOB, INAVA, KLF7, SETD9, CPA3, SLC25A34, BHLHE41, LRRC19, HSPE1, APCDD1, FABP6, ACE2, DHRS9, MT2A, MISP, MTHFD2, MKI67, PRDX6, SULT1C2, STMN3, FCHO2, PGAP4, AHCY, PHYH, CPEB4, SLC39A5, DEPP1, CDC50B, NREP, RIGI, PPP1R9A, MCM4, ATF3, EDEM3, CEL, TCF19, NID1, TP53RK, CPT2, SLC30A4, SLC22A3, C1orf210, RGS16, LRRC66, SLC25A23, MRPL3, JOSD1, PPP1R14D, PSMG1, TRIM59, CPM, BYSL, GNG2, RALB, SLC41A2, MEF2C, CDK2, MUC4, SERPINE1, CAB39, CXCL12, NLE1, C4orf46, HSD17B11, CPEB2, NUSAP1, UNC5CL, SHMT2, MND1, CDC25C, STC2, NOLC1, SPON1, ABCD3, SCML1, XPO4, JAG2, NOP16, CTSE, PHLPP2, RCAN1, MEGF6, CA7, SLC16A9, IRF2BP2, NPTX2, DUSP5, CCL8, SLCO2A1, SULF1, CDC42EP5, MAOB, UTP4, POLA1, NEBL, LARGE2, ANXA9, SLC2A3, LRP8, NPM1, COMT, HSPH1, ABHD5, LRRC31, CLDN23, TXNIP, SPTBN2, C1orf198, AGO2, SAMD9, ENDOD1, CCL18, PLA2G2A, KCTD5, LY6E, PBLD, ILF3, TOMM34, FABP1, DDX60, MPND, IFT56, BRCA1, NXT1, SCNN1A, TGIF1, ECE2, CFH, CALD1, UBFD1, UBE3D, MFSD11, DNAJC22, CDS1, CILP, CHST5, IFITM3, EDN3, UQCR10, HDAC9, MB, TOX, NUF2, PLCE1, IL6R, KBTBD11, PLXNA2, HOXD1, REG3A, ZNF239, SOCS3, CEP55, SPDL1, S100A14, REG1B, AKAP7, NOP2, COL17A1, ME2, TMEM120A, PLEKHF2, IMPDH2, TMEM127, MS4A8, DNMT1, MCM10, BCL2L15, F2R, KIF1C, KIF23, RMDN2, REG1A, HMOX1, CNNM4, XPO5, GPRIN2, CCDC80, CAPN2, ADAM12, INTS13, SSB, C1orf115, PLCL2, COL5A2, SLC6A19, STPG1, PTK7, RAN, VSIG10, CES2, RETNLB, TP53INP2, FEN1, WIPF2, HMMR, MORC4, NTM, MCL1, RAB27A, NTAQ1, AK1, CLU, DPCD, PLPP4, GTPBP4, NIPAL1, IARS1, AP5M1, TBC1D9, EFNA2, JADE3, UGP2, PGM1, TUBG1, TENT5A, ENPP1, KLF6, NIFK, KLF9, MOGAT2, DDX10, ABI3BP, CFAP97, PANK3, GPCPD1, COL6A3, TPD52L1, CLDN1, RASEF, TMEM185B, MSANTD3, MTARC2, FMO5, CRACD, ALDH6A1, PPRC1, HEYL, S100P, DPYD, SLC4A11, CA1, CADPS, COL1A2, PRR11, WDR12, GNA13, RPL22L1, TMEM45B, MMP7, MCAM, TNS4, TMEM170A, TSPAN1, CSNK1G3, NANP, NEO1, SLC7A11, MPI, P2RX4, HSPD1, TM6SF2, NTN4, TMT1A, CLYBL, EXOSC5, GLTP, CCN4, CAPN9, MSX2, MOGAT3, MEP1A, NAT2, ECT2, EDAR, MXD1, HADH, SAMD13, FKBP10, ST3GAL4, TIMP3, PHLDA1, KIF4A, CBX2, IRAK1, TDP2, HAUS6, PEX11A, MYL6B, SH3PXD2B, PDE8A, SLC66A2, MAOA, ISG20, SNRPB, COL4A2, ZNF503, LXN, LEF1, IMMP2L, FAM216A, TDO2, POU2AF1, TMEM132A, BID, SP5, SLC12A8, MYLK, TLCD3A, SLC6A14, PLN, PLAGL2, CCN1, SMIM14, P3H1, DEFA5, TEAD4, KPNA2, CXCL2, HRCT1, ATOH1, TBC1D16, PRC1, NXPE1, NBPF1, LRP11, SLC60A1, CCDC34, TP53I3, GAREM1, PA2G4, ARFIP1, DNAJB4, SACK1D, IFI6, SOWAHA, GINS2, USP53, CKAP2L, DPEP1, SLC1A1, ACADS, RNF43, STX12, RNASEL, NHS, TCEA3, ITPKA, AQP11, CDCA4, PPM1H, BMP2, FADS1, MCM6, LY6G6D, HJURP, CCNG2, HIGD1A, MXRA5, TPSAB1, MRPL17, TLCD4, PDPN, GRAMD2B, NDC80, FIRRM, MMP11, TMPO, POLR3E, CDCP1, BCAR3, SLC17A9, BSG, PLAC8, VTI1B, TESC, AKR7A3, B3GNT2, CA12, ABCG1, CIBAR1, FNDC1, PEX26, PDCD2L, ZNF511, SMARCC1, CNPY2, P3H2, ANKRD12, NME1, ETV4, PIP5K1B, ANKRD9, HIP1, HNF4A, ZNF121, KCNMA1, DONSON, DSG2, CDCA5, NOC3L, FOXQ1, LCOR, SCP2, ADCY9, MBOAT1, DENND1B, GRB10, TMEM220, GPM6B, FXYD3, MT1X, TRMT112, ARF6, CDH11, COL1A1, EZH2, TMEM97, TPMT, NAAA, PIGR, CIDEB, KIF18B, SLC36A1, TACC3, WLS, SLC38A5, DDIT4, CLDN7, RARRES1, BMP4, NHERF4, KLF4, COL5A1, CEACAM1, CEBPB, SET, CAPN13, LIPG, PELI2, CYP4F12, RTKN, CHPF, SLC41A1, COXFA4L3, TMEM238L, XK, BLTP1, CMTM8, CDR2L, MACROH2A1, CBX4, FCGBP, TTLL4, FUT6, FANCD2, RNASEH2A, ABCC3, RELL1, SPON2, CRK, TINAG, ACOX1, CALML4, B4GALT4, MTCL1, ARID5B, SLC20A2, VCAN, UGT2B15, H1-2, FBXO41, ITM2C, CAMK2D, SF3B3, RHBDL2, GNL3, LGALS2, PTP4A1, CHFR, TUBAL3, FKBP11, PTGER4, COL11A1, CAMK2N1, MTMR11, LZTS3, ADAMTS12, CCND1, ACAA2, PAFAH1B3, SPIN3, POP1, MYH11, CEMIP, RACGAP1, BMAL1, MRPL35, SULT1A1, NCK1, DIO2, HSBP1L1, BOP1, SNX24, DISP2, CGN, ZNF575, RLIG1, COL9A3, PLEKHH1, VDR, TYMS, FUCA1, CTNNA1, EHHADH, ULBP2, SLC39A14, MRPS17, SULT1A2, KTN1, AARS1, PLAAT3, UBE2S, PTK6, ALDH1A1, MGP, DCUN1D5, GLA, EIF2S2, STXBP1, CAPN5, HEATR5A, DNAJC2, IPO7, CD2AP, GMFB, KRT8, SRPX, ISLR, IRAK2, CFI, UGCG, CDC25B, MCTP2, GINS1, LMBRD1, UQCC6, SIM2, PYY, SLC6A6, KIT, SRPRB, IGSF3, ABAT, TIMELESS, PLS1, ACVR1C, IGFBP3, PER3, GNA11, FAM8A1, CFB, ARL14, STX19, TIMP1, IPO4, SULT2B1, PROSER1, BOK, NSF, LYPD8, PLS3, SKA3, TGIF2, PATZ1, SYTL5, MIGA1, DUS4L, ACADSB, B3GALT5, SNRPF, GRHL1, AHNAK, CHMP1B, NMNAT1, CCL5, MFAP2, EIF4EBP1, GARS1, MUC2, PSEN1, CCNB1, SLC22A5, CCL28, PLEKHB1, NDN, CPNE5, PRMT3, PHF19, GPAT3, FXYD5, CXXC5, RBP1, PARVB, XPNPEP3, GSR, BRIX1, H2BC5, TMPRSS2, ANXA3, ERBIN, ABCA5, RNF138, SPMIP4, EFCAB11, MS4A7, MUC12, IVNS1ABP, SEMA4G, GPX3, CIRBP, DENND2A, ACAA1, PDE9A, P2RY14, PFDN4, OLFML2B, KRT20, SELENOP, FHL1, DACH1, F13A1, MTUS1, TENT5C, SEMA6D, PTPRH, ILDR1, CEP72, NDUFC1, PDK4, GSKIP, FBL, CELSR1, PAPSS2, SCARA5, DHDDS, GNG12, NKX2-3, LDHB, MMP1, STMN1, DTYMK, TOMM5, TSR1, MINDY1, FZD5, CXCL11, LYRM4, ITLN1, OPN3, SERPINB5, KRT6B, HOXA11, NPRL3, MBNL3, UTP14A, CACNA1D, DSC2, LAMC1, DQX1, ACADM, SHISA2, SOCS2, BCL2L12, PINK1, PLA2G10, SPINT1, RAE1, SLC22A4, YAP1, SORT1, KCNK5, LYVE1, AKR1C3, TACSTD2, IFRD2, LARP6, ATP5PB, ANKS4B, POLQ, MOB3B, RIOX2, GZMB, CA2, KCNK1, NAPEPLD, ZMYND19, B3GALT6, GLOD5, BIRC3, KNTC1, TMEM9B, SLC16A1, ESPN, ENAH, CKS2, KLHL29, JCHAIN, CDT1, PJA1, PJA2, RFC5, SH3KBP1, CENPU, RNF183, PGCKA1, TSPAN7, C1QTNF12, MXI1, SLC29A1, GRAMD2A, FBLIM1, PCSK9, HELLS, PODXL, CYB5R2, HNF4G, RAB27B, FKBP1B, CLIC5, NKD1, ADRA2A, RASSF6, AXIN2, ADA, FEM1C, VSIG2, RAPGEFL1, PMAIP1, MYO1A, OIP5, ODC1, DUSP1, MCM2, SLC9B2, MCOLN2, ATP8B1, TRIM28, BTBD3, EXO1, RCL1, BTNL3, TMEM65, FAM162A, INPP5A, CCT2, ZC3H12D, SGK1, SNX13, SIDT1, A1CF, SLC17A5, ACACB, SKAP2, AGL, POLD4, ASCL2, PTPRF, AGFG2, TRIM29, OAS1, WDR43, PKP2, NME4, PLK1, COL27A1, RPS6KA1, IDH3A, LOX, GDA, MUC1, LBH, NR5A2, SPP1, CLRN3, RBM28, CTHRC1, FBLN1, CLCN2, TRPM6, SLCO4A1, MPC1, ARID3A, ADGRG1, FTSJ1, GBP3, REEP3, NFXL1, HIKESHI, NIBAN1, SNAP23, LMCD1, PSD3, NLN, RETREG1, SLC26A2, SLC39A6, SLC35A3, SMIM31, NAT1, ASB9, HEATR1, SFRP2, ATP6V1D, CDCA3, DUSP14, FAS, NDRG2, LGR4, DLGAP5, RPS6KA5, ZNF697, HMGA1, CHP1, RBM47, MAP3K20, DIAPH3, EPB41L3, MFAP5, CTTNBP2NL, SEMA6A, HBB, TNFRSF11A, ACSF2, MIER1, GRIN2D, SKP2, NUP37, OSBPL7, SLC17A4, EIF4E3, AUNIP, MUC13, MMUT, ENTPD5, NAP1L1, BCL2L11, MAN1A1, CALCOCO2, KIAA1549, RCAN2, POLR1B, KALRN, UTP25, ASF1B, BCL2, EIF1AX, BACE2, BLACAT1, KNSTRN, PRRG4, TGM2, C4orf33, VSNL1, COL10A1, SCYL2, TNFSF10, SLC44A1, DDIAS, CLEC11A, GGCT, CD48, GPD2, NUP205, TMEM200A, KCTD9, C3orf85, KRT19, ATOSA, IRAG2, PRRX1, PMEPA1, SUGCT, ANTXR2, PGGT1B, RSRC1, PGPEP1, FIBIN, IL6ST, TRIB3, TRANK1, KLHL7, PSAT1, ABCC1, SPINK5, TIPIN, MIB2, LGR5, CLCA1, ISX, TMEM237, GPR34, POLR1D, SNRPD2, BICDL2, PNO1, LDLRAD3, COL3A1, COX5A, MTM1, PDE4D, CKAP2, B3GNT5, FUT3, CNNM2, HK2, ACTR2, STIL, PCK1, RIPK3, TMEM59, TTLL6, RANBP1, GPSM2, SERPINE2, MGAT4A, HECW2, ATG4A, SACS, B3GNT6, RAB15, PPP1CB, RIOK3, RPF2, REXO2, COL7A1, SFXN3, NPM3, MAD2L2, GRAMD1C, BRCA2, ACVRL1, PCSK7, CDC6, SH3RF2, SOS2, GINM1, ZDHHC9, ATIC, ATAD2, CIDEC, KLRB1, PAICS, PACSIN2, VAPA, DUSP10, LIPH, CDCA7, AKR1B10, ALDH4A1, MET, IGFBP7, TNFRSF10B, S100A11, ANGPT2, STC1, TMEM41A, NT5C3B, SSBP2, CFDP1, RBPMS, F2RL1, CBFB, KIF14, ASAP1, TMCO1, MCM3, FOSL1, NOSTRIN, CDC45, GSN, ETNK1, NOL6, GPR143, HTRA1, FZD3, ZG16, RFC4, NR1I2, GLIPR2, DDX60L, RCN1, CXCL13, MAPK6, SIPA1L2, ADH6, PBK, MT1F, WDR74, GDF15, PPM1A, PTRH1, GOLM1, SLC25A20, XPOT, MUC20, FXYD1, ACTN1, RNF125, LGALS4, FAM89A, DST, VSIR, PRKCD, LIMA1, ATP8A1, RHOU, NT5DC2, H2AC6, TPK1, NXPE4, LTK, STK17B, DNASE1L3, PEA15, APPL2, CXCL3, KAT2B, ZFP3, OPHN1, DEF8, STXBP5, RCBTB1, COL18A1, SPNS2, ATP23, ALDH1A3, FGFR3, KRT80, CENPK, BTNL8, MT1HL1, LPAR1, MTHFD1L, TRIP13, RBKS, ZZEF1, TCN1, SELENBP1, TPX2, RAB9A, PFKFB2, ABHD6, SIRAL1, ANPEP, ARRB1, KIRREL1, MPP7, GNAQ, C2, BDKRB2, DYRK2, CIPC, SLC4A4, SUV39H2, GZMA, CCL19, IL1R2, SIDT2, ASAP3, SERPINH1, FOXP2, CHMP2B, FSCN1, GNPDA1, CLMN, MATN2, VWA5A, SPRY4, OPTN, KLF3, EFEMP1, SOX9, PRKACB, B3GNT8, PLD1, PXMP2, CCNYL1, TMEM231, BCLAF3, PRSS3, RHBDF2, TAF1D, PLPBP, SYTL4, FOS, ADGRF5, DPT, TEP1, TRAP1, SPRING1, PSMG4, E2F6, HOXB8, NOB1, ABHD17C, FTH1, ANO1, RUVBL1, IGSF9, CMBL, BEX4, ABHD3, ECI2, MMP9, HPGD, ZNF91, SMCHD1, HILPDA, HEPACAM2, GTF3A, NCAPD3, SLAMF7, TJP3, GJC1, GTF2IRD1, SMYD3, RILPL1, CXCL8, GLS, SMPDL3A, EGLN1, MMP28, DLGAP4, INHBB, RETSAT, RSL1D1, GALNT12, PRKDC, LRRC1, EDNRA, CYP2C18, NCAPH, ZDHHC21, CYBRD1, CLCN3, CASD1, PCNA, PLEKHA7, PLXNA1, SQLE, TESK2, CDK6, CDH17, CXCL5, F11R, DCAF13, PITX1, SIGMAR1, LYAR, TFCP2L1, AIFM3, PAG1, SYNE3, PDGFD, KLK6, FJX1, CFLAR, SH3BP4, AKR1C1, IL18, HACD3, MYO15B, RAB31, CACYBP, NEMP1, JUND, CSGALNACT1, FNIP2, TLR3, ASB7, AZGP1, PKM, KCTD12, CA4, ELOVL6, PAQR8, BHLHE40, C1orf21, AKR1C2, CDCA2, ETHE1, ETFDH, PIK3CG, FAM120AOS, LPCAT4, ATL1, SFXN1, SPPL2A, CITED2, POLR1C, TTK, KIF2C, GCSH, COMP, CCT6A, TMEM37, GPX8, HSPA2, LPP, YTHDF3, PRR5L, GGTA1, CTSH, SRM, LPCAT1, HBG2, ATP2A3, HS6ST2, NEDD4L, TOP6BL, RSAD2, MIER3, POMZP3, GPA33, POGLUT2, PABPC1L, STAP2, CDH1, RPP40, E2F7, CASZ1, CXCL10, MALL, USF3, IGFBP5, CDK4, MTHFD1, UPP1, SRPX2, SLC22A23, HGD, ST6GALNAC6, TRAK2, CCT4, SLC5A6, NAMPT, DGAT2, ORC6, PROX1, CCDC85B, ABCE1, CASP1, ASXL1, PALD1, GULP1, FLT1, VIPR1, PID1, CCNB1IP1, SAR1B, GEMIN5, ITM2A, PGF, PRPS1, SLC25A24, HSD17B2, ACD, IFT22, TTI1, CD55, HHLA2, CFAP263, DGKA, PCSK5, BUB1, SOCS6, NCAPD2, ERLN, RAI1, CTSS, SOSTDC1, LGALSL, MAP2K6, PLEKHG4, MTERF3, C3orf70, TPD52, SLC46A3, TRIM4, FRMD4B, EVA1A, GNAI1, S1PR3, WNT2, NCAPG, PTTG1, SNTB1, LRRC8E, SATB2, MYO5B, TRIM15, GEM, IRF6, IQGAP3, B3GNT7, APOLD1, SLC6A8, CYP3A5, FAM3D, WDR77, PRKCB, CASP5, SLC35D3, DDX21, PFKM, SGPP1, FOXM1, NUP210, PPARD, CYP4X1, TMEM158, NMU, PPARG, PPP1R12B, PCLO, TSPAN3, ASNS, FGFBP1, LOXL2, RRM2, BUB1B, ACSL4, H2AC25, FGFR2, CCNA2, FASN, EIF3B, C11orf86, ADTRP, EGLN3, SPTSSA, TGFBI, NMT2, NELFCD, SLC35D1, PDCD4, PLPP1, TNFSF15, FLVCR2, EXPH5, BICD1, KLK10, PDE3A, GRINA
Column: 41598_2023_50230_MOESM1_ESM.xlsx-Supplementary_Table_3-Unnamed_1
Caption: value of an adjusted p value < 0.05 and a |log2 fold change (L2FC)|> **1**  Supplementary Information

Genes (606): PLEKHG6, BMAL2, E2F7, ABCG1, C1orf210, CILP, ATF3, NEDD4L, GLTP, FAM107B, NR3C1, PCLO, TIMP3, DEF8, PPP2R3A, BOK, AIRIM, RACGAP1, TTLL6, EIF5A2, GPT, TEF, PTPRH, KLF7, MLX, DENND2A, PRRG4, CLCN3, SYNPO2, MINDY1, CDH3, SFXN1, GDA, CCL28, STMN3, PLEKHA7, PIP5K1B, PCK1, TMEM59, PPP1R9A, HEATR5A, SLC35D1, CALML4, PCSK7, CXCL12, NTN4, OPHN1, MPEG1, TP53INP2, BCL2, SAMD9, SCAPER, PSEN1, BCL10, PBLD, CCNA2, GGT6, GALM, RPS6KA5, IRAK2, PEX26, MBNL3, ZZEF1, FLVCR2, VSIR, NMT2, CALU, RCAN2, CHFR, ADAM28, DNAJB14, TSR1, LRRC1, B3GALT5, MTUS1, PJA2, TMEM170A, AHCY, SPMIP4, ZC3H12D, AHCYL2, CDH17, AKAP19, ASXL1, DKK3, PHLDA1, MIER1, LGALSL, PPM1A, TPMT, GAB1, CTSS, BSG, ARHGAP42, MXI1, NAPEPLD, SUCLG2, SMIM14, GALNT5, KIAA0232, ACADVL, NKD1, CAPN5, RNF183, CD164, HADH, SLC25A34, FBLIM1, LMBRD1, MSI2, ADAM12, RBKS, ZFP3, ACADM, AGT, TFCP2L1, IGSF3, TMEM127, CASP7, CHMP2B, TMCO1, TMEM158, TP53INP1, ISG20, IPO7, SYTL5, GPD2, TMEM9, MYBL2, PSD3, CLCN2, BTBD3, PARM1, TMEM65, CPM, CNKSR3, NEDD9, SPECC1L, CPT2, CYP3A5, CES2, PSMG4, JADE3, CTSE, KRT20, IRAK1, SSBP2, PLEKHH1, ZSWIM6, GNG2, NIPAL1, CHMP1B, PAQR5, SIDT2, INAVA, OCLN, MAP3K20, BPNT1, BCLAF3, SCYL2, IQGAP2, FARP1, TMCC3, FAM110C, CPT1A, NHSL1, A1CF, EDN3, PALD1, ADH6, ACVR1C, KBTBD11, PANK3, DUSP14, LIPH, MOGAT3, F13A1, SATB2, KRAS, ABCD3, MAVS, MEF2C, TLR3, ATG4A, CDCA3, PGPEP1, MZT1, CCNG2, SCARB2, EBF1, WDR72, ARPIN, SLC41A2, VTI1B, MFAP2, ELOVL5, MIGA1, ENC1, RAPGEFL1, TRPM6, CCL5, CRK, TMEM200A, CYBRD1, CMSS1, RELL1, ZDHHC21, FRMD4B, MAN1A1, CDH1, PKM, ABHD5, IL6ST, DNAJC22, CDK2, CASZ1, CDKN1A, GPA33, EPHX2, TYMS, LAMC1, RGS5, EDEM3, MS4A7, RNF125, CEACAM1, CNNM2, MB, MTMR11, NLN, MAGOHB, RHBDL2, TSPAN7, GPD1L, GPRIN2, CAMK2N1, ECE2, TNFSF15, TDP2, PRKCD, IGFBP2, NSF, SSPN, MBNL1, TPK1, PEA15, NHEJ1, MFSD11, TMPRSS2, RHBDF2, B3GNT7, FAM162A, FUT3, PLSCR4, UGT2B15, VDR, HOXA11, NTM, NPM3, COL8A1, ACTR2, GLS, VAPA, EGLN3, KIAA0513, PDE8A, DYRK2, IRF6, HOXB13, GIPC2, EGLN1, FBLN1, SYNM, GTSE1, CCNYL1, ADCY9, PPP1CB, PYROXD1, SEMA6D, WNT5A, ITPRID2, ARFIP1, SECTM1, FXYD3, SLC66A2, WASL, RRS1, RBPMS, AKR1C1, SELENBP1, NR1I2, DHDDS, TSPAN3, NAAA, CLIC5, PATZ1, SCIN, TNFRSF11A, TLCD2, MCOLN2, NCAPG2, FOSL1, MYORG, CDS1, PRR5L, MYC, SLC17A5, SCD5, MIER3, AGFG2, UBE2S, CIRBP, CMBL, CORO2A, ZCCHC10, ARRDC4, C3orf70, AP5M1, JOSD1, DHRS9, FGFR2, EFCAB11, F11R, SPPL2A, MGLL, TGFA, EIF4E3, RPS6KA6, LITAF, LPP, KLF6, ABCA5, PRKACB, SMPDL3B, NR5A2, NEBL, ASB7, CMPK2, MPI, FBXO32, SGPP2, CLMN, VCAN, GON7, THY1, RNF144A, STPG1, PACSIN2, LYVE1, PDGFD, CITED2, CDA, PFKFB2, BCAS1, SLC26A3, OAS1, RAN, CYCS, NDN, MFAP5, PEX11A, IL6R, HPGD, LRRC15, PFKM, SLAMF7, MAP2K6, LTBP2, CCN1, CEACAM7, SULT1C2, TMED5, GULP1, PAQR8, TRAK2, KYNU, TMEM45B, ELOVL6, USF3, GLIPR2, NMNAT1, STX3, CDC42SE2, PCSK9, SLC35A3, YAP1, NEURL1B, PKIB, KCNMA1, CTNNA1, SPIN3, SYNE3, CXCL13, RAB27B, NCK1, PELI2, CDC50B, MAPK6, CFLAR, RHOU, ACAA2, ADCY3, CDK6, ENDOD1, HPSE, UGT2B28, MBOAT1, SGK1, RIOK3, PRELID2, DEPP1, MARVELD3, ZG16, SORD, ACER3, PCSK6, TCF3, MOB3B, ATP6V0D1, ST6GALNAC6, XPO4, ENAH, DISP2, HNF4G, MGAT4A, PMEPA1, C4orf33, CRACD, SOWAHC, GSKIP, FEM1C, CALCOCO2, PTPRR, FGL2, REEP3, OPN3, BCL2L11, SLC6A6, NIBAN1, MMUT, STXBP5, NHS, RBM28, P3H2, PDCD4, SNX5, ANKS4B, MYH10, CD24, SLC3A1, RETREG1, TLCD4, DCN, CSNK1G3, SORT1, RPL37A, SMIM31, MEP1A, PID1, SAR1B, NXPE1, RASSF6, CLYBL, CTTNBP2NL, DLGAP4, SKAP2, AKR1C3, ARRB1, BCL2L15, GPCPD1, GCNT3, ILF3, CDCA5, RIGI, ESPN, MDC1, HNF4A, SLC25A24, PLCL2, MARCHF8, PAPSS2, VAV3, MRPL35, LMCD1, CPEB4, ACADSB, SYTL4, SIAE, SPRING1, PDLIM5, STX12, FUT6, NUDT16, CPNE5, ANLN, CDR2L, ISX, BMP2, CCDC80, SRPX2, EPB41L4A, RCN1, GSTM4, ABHD6, ARHGAP44, PROM2, GNPTAB, GNAI1, CIDEB, ATP8B1, TEP1, ALDH6A1, PLAAT3, PITX1, MYH11, SLC16A9, PLCD3, PPARGC1A, GNA13, GNG12, ATP2B1, XPO5, IDH3A, TMEM9B, TNFRSF10B, CAMK1D, TRIM31, PPP1R12B, PAFAH2, MACIR, ILDR1, RTKN, TMOD3, NAT1, LCOR, ACE2, ENTPD5, SNX30, ANKRD12, ZC3H12C, KIT, SLC46A3, WDR1, BKGD, SOCS6, ADAMTS2, SH3BGRL2, MOGAT2, PALS1, AKAP9, PDE4D, KLF4, RCAN1, FRMD3, MAOB, CXADR, FXYD1, ANKRD40CL, TENT5C, CDH11, C1orf115, HYCC2, PPARGC1B, F2RL1, NCAPD3, TLCD3A, GK, IQGAP3, DIO2, GMFB, PAG1, COBL, BMAL1, HIGD1A, FAM107A, BBIP1, PGCKA1, CD44, CDKN2B, C1orf21, OPTN, WIPF2, MXD1, KLK10, GNAQ, RFK, PRSS3, MCL1, ZNF121, LRRC31, B4GALNT3, MYLK, PPARD, SAMD9L, CLTB, SLC39A14, SLC36A1, DSC2, FOXM1, SOSTDC1, APOL6, FAM120AOS, IL1R2, FGD4, KIF26B, SETD9
Column: 41598_2023_50230_MOESM1_ESM.xlsx-Supplementary_Table_4-Unnamed_1
Caption: value of an adjusted p value < 0.05 and a |log2 fold change (L2FC)|> **1**  Supplementary Information

Genes (25): ANLN, CDK6, TYMS, NCAPG2, CD44, KLF4, MYBL2, CCNA2, RACGAP1, CASP7, MYC, CDCA3, CDCA5, CDKN1A, MCL1, FOXM1, BCL2L11, CDK2, CYCS, KRAS, KIT, CDH1, CDKN2B, GTSE1, E2F7
Column: 41598_2023_50230_MOESM1_ESM.xlsx-Supplementary_Table_5-Unnamed_1
Caption: value of an adjusted p value < 0.05 and a |log2 fold change (L2FC)|> **1**  Supplementary Information

Paper: PMC10761719 (part 1 of 3)
